Gene lists read by software from the paper's tables and supplementary files (Rummagene). Names were converted to human gene symbols, whatever the organism studied; row order is not kept.

Genes (37): H2AC21 H2BC21 H2AZ2 HNRNPH3 H2BC13 H2BC18 RBMX H2AC18 SNRNP200 HNRNPK RBM14 HNRNPU NOP58 DDX5 DHX15 TOP1 PARP1 H2BK1 PTBP1 MDC1 HNRNPL HNRNPR PSIP1 SUPT16H DHX9 DDX27 TOP2A HNRNPA1 HNRNPA3 SRSF1 PRPF19 H2AC20 SMARCA5 HNRNPM CDC5L HNRNPA2B1 H2AX
Column: mvaf042.nxml-Table_I-Gene_symbol

Paper: PMC12480733
